Paper: PMC7824874
Gene lists read by software from the paper's tables and supplementary files (Rummagene). Names were converted to human gene symbols, whatever the organism studied; row order is not kept.

Column: biomolecules-11-00060.nxml--Disease
Genes (8): POMP, PSMA3, PSMB1, PSMB10, PSMB4, PSMB9, PSMD12, PSMG2
